Gene lists read by software from the paper's tables and supplementary files (Rummagene). Names were converted to human gene symbols, whatever the organism studied; row order is not kept.

Genes (88): ABCB9, ADORA2B, AJUBA, AKT3, AMMECR1L, ARIH2, ARL17A, ATP5MK, BHLHA15, BRD3, C3orf62, CDK2AP1, CNTN2, CRHR1, CYP2D7, DIP2A, DNMT3B, EIF4E2, EIF4EBP3, ELOVL7, FASTKD5, FOXO3, GLCCI1, HAUS4, HRC, KIF3A, KMT5A, LRRC37A2, LSS, LUZP1, MAP1LC3A, MAPT, MCM3AP, MDM4, MEPCE, MPHOSPH9, MSL2, NCKIPSD, NCOR1, NDST1, NDUFAF3, NEK4, NFU1, NSF, P4HTM, PAWR, PDCD11, PDXDC1, PILRA, PILRB, PITPNM2, PLEKHM1, POC1A, PPP1R16A, PRKAG1, PSMG1, QRICH1, RAB29, RABGAP1, RBM23, RECQL4, RP9, RPIA, RPS26, SBNO1, SDC1, SEH1L, SEPTIN8, SF3B1, SLC35E3, SLC60A2, SMARCAL1, SP1, SPPL2C, SRA1, STX6, SUOX, TAOK1, TCF7L1, TGOLN2, TNPO2, TP53INP2, TRIT1, TTC19, WDR6, ZBTB38, ZCWPW1, ZSWIM7
Column: mmc10.xlsx-Sheet1-Unnamed_1

Genes (106): ABCB9, AKT3, AMT, ARHGAP27, ARIH2, ARL17A, ARL17B, ARL6IP4, ARMC2, AS3MT, ATP5MC2, ATP5MK, BORCS7, BRD3, CALHM2, CAPG, CCDC116, CCDC71, CDC27, CDK2AP1, CENPW, CEP192, CRHR1, CYP2D7, DAG1, DALRD3, DNASE2, DUSP19, EGFR, EIF2AK3, EIF4E2, FASTKD5, FMNL1, FOXO3, GAL, GK5, GNL3, GPT, GPX1, HAUS4, HES4, HOOK2, IGHMBP2, IHO1, KANSL1, KBTBD2, KIFC2, KMT5A, LRRC37A, LRRC37A2, LZTS3, MAPRE1, MAPT, MLLT10, MPHOSPH9, MRGPRF, MSL2, MST1, MTRFR, MUSTN1, NALCN, NCKIPSD, NCOA6, NDUFAF3, NEK4, NICN1, NSF, NT5C2, P4HTM, PAWR, PDCD11, PFDN1, PILRB, PITPNM2, PLA2R1, PLEKHM1, PRKAG1, PRR13, QRICH1, RBM23, RECQL4, RP9, RPIA, S1PR5, SBNO1, SDC1, SEH1L, SEPTIN8, SP1, SPACDR, SPPL2C, STN1, SUOX, TCTA, TCTN2, TET2, TGOLN2, TMBIM4, TP53INP2, TRMT11, USP4, WDR6, WNT3, ZBTB38, ZNF589, ZSWIM7
Column: mmc11.xlsx-Sheet1-Table_S17_TWAS_omnibus_test_results_Related_to_STAR_Methods_section_Functional_Annotations

Genes (1638): A4GALT, AAAS, AARS2, ABCB9, ABCC1, ABCC10, ABHD14A, ABHD14A-ACY1, ABHD14B, ABHD15, ABHD2, ABHD4, ABI3, ABTB1, ACADVL, ACAN, ACAP1, ACBD4, ACIN1, ACKR5, ACO2, ACTA2, ACTR1A, ACY1, ACY3, ADAM11, ADAM17, ADAMTS13, ADAMTSL2, ADD1, ADD3, ADGRG6, ADIRF, ADRA1A, ADRA2A, ADRA2C, ADSS2, AEN, AFG1L, AFG3L2, AGBL3, AGBL4, AIFM3, AIG1, AIP, AJUBA, AK9, AKAP3, AKAP9, AKIRIN1, AKR1B1, AKR1B10, AKR1B15, AKT3, ALAS1, ALDH3B1, ALDH3B2, ALDOC, ALOX12, ALOX12B, ALOX15B, ALOXE3, AMHR2, AMIGO3, AMT, ANG, ANKIB1, ANKRD13B, ANKRD22, ANKRD52, ANKRD62, ANO4, ANPEP, AOPEP, AP1G2, AP3S2, APC, APEH, APEX1, APOB, APOF, APOLD1, ARFGAP3, ARHGAP27, ARHGEF15, ARHGEF38, ARHGEF40, ARIH2, ARL1, ARL17A, ARL17B, ARL3, ARL6IP4, ARMC2, ARMC3, ARMH3, ARPIN, ARPIN-AP3S2, AS3MT, ASAP2, ASAP3, ASB16, ASCL1, ASGR1, ASGR2, ATAD1, ATF7, ATF7-NPFF, ATOH8, ATP1B2, ATP1B3, ATP5F1B, ATP5MC1, ATP5MC2, ATP5MGL, ATP5MK, ATP5PB, ATP6V0A2, ATP6V1C2, ATR, ATRIP, ATXN7L3, AURKB, AVL9, B3GNT4, B4GALNT2, BACC1, BAP1, BAZ2A, BBIP1, BBS9, BCL2L14, BCL2L2, BCL2L2-PABPN1, BCL6B, BCL7A, BEST2, BFAR, BICRAL, BIK, BLMH, BLOC1S1, BLTP2, BMERB1, BMI1, BMP8A, BMP8B, BMPER, BMPR1A, BNIP3L, BORCS5, BORCS6, BORCS7, BPGM, BPNT2, BRD3, BRME1, BSN, C10orf95, C11orf24, C12orf42, C12orf56, C14orf119, C14orf93, C19orf53, C19orf67, C1GALT1, C1QA, C1QB, C1QC, C1QL1, C1orf162, C1orf185, C1orf74, C2orf68, C3orf62, C6orf58, CABP2, CABP4, CACFD1, CACNA1A, CALCOCO1, CALCOCO2, CALCR, CALD1, CALHM1, CALHM2, CALHM3, CALM2, CALR, CAMK1G, CAMKV, CAMP, CAND1, CAP1, CAPG, CAPN11, CAPZA1, CATSPERE, CBX1, CBX5, CC2D1A, CCDC116, CCDC126, CCDC134, CCDC42, CCDC43, CCDC50, CCDC51, CCDC62, CCDC71, CCDC92, CCNB1IP1, CCND2, CD164, CD300LG, CD63, CD68, CDC14B, CDC25A, CDC27, CDC42, CDC5L, CDCA2, CDH24, CDHR4, CDK2, CDK2AP1, CDK2AP2, CDK6, CDKN1B, CDKN2C, CEBPE, CEL, CELA3A, CELA3B, CELSR3, CENPM, CENPW, CEP170, CEP192, CEP20, CEP57L1, CEP76, CFAP43, CFAP58, CFAP97D1, CHADL, CHAF1B, CHCHD6, CHCHD7, CHD3, CHD6, CHKA, CHPT1, CHRNB1, CHST2, CIB1, CIDEA, CIMIP7, CITED4, CLDN1, CLDN14, CLDN16, CLDN18, CLDN7, CLEC10A, CLIP1, CMTM5, CNNM2, CNOT4, CNPY2, CNPY3, CNR2, CNTROB, COBL, COL17A1, COL28A1, COL5A1, COL7A1, COL9A2, COMMD3, COMMD3-BMI1, COPZ1, COPZ2, COQ10A, CORO1B, CORO6, COX20, CPD, CPM, CPSF3, CPT1A, CRACR2A, CREBL2, CRHR1, CRIP3, CRKL, CRTC3, CRYBA1, CS, CSAD, CSDC2, CTC1, CTDNEP1, CTTNBP2NL, CUEDC2, CUL7, CUL9, CXXC4, CYB5D1, CYB5R3, CYP17A1, CYP2D6, CYP51A1, CYREN, CYS1, DAD1, DAG1, DALRD3, DAND5, DBF4B, DBH, DCAF1, DCAF15, DCAKD, DCD, DCP2, DDC, DDX20, DDX47, DDX55, DENR, DESI1, DESI2, DGKA, DHPS, DHRS13, DHRS2, DHRS4, DHRS4L2, DHX30, DIABLO, DLG4, DLK2, DLX3, DLX4, DMRTA2, DNAAF19, DNAH1, DNAH10, DNAH2, DNAH6, DNAJB7, DNAJB8, DNAJC1, DNAJC10, DNAJC14, DNASE2, DNPH1, DOCK3, DOCK5, DOK7, DPYSL2, DRAM1, DRC5, DUSP16, DUSP19, DUSP3, DUSP5, DUSP7, DVL2, DYRK1A, DYRK2, DYRK4, E2F2, EBF2, EBLN1, ECHDC1, EDDM3A, EDDM3B, EEFSEC, EFCAB13, EFCAB5, EFNB3, EFS, EFTUD2, EGFR, EIF2AK3, EIF2B1, EIF4A1, EIF4B, EIF5A, ELAVL4, ELMOD3, ELOA, ELOVL3, ELP5, EMILIN3, EMP1, EP300, EPB41L4A, EPCAM, EPHA8, EPHB1, EPHB2, EPS15, ERAL1, ERBB3, ERCC6L2, ERG, ERVW-1, ESPL1, ESYT1, ETV4, ETV6, EXO5, FABP1, FAF1, FAM117A, FAM133B, FAM163B, FAM171A2, FAM180A, FAM187A, FAM193A, FAM221A, FAM222B, FAM234B, FAM25A, FANCC, FANCI, FARSA, FAS, FBP1, FBP2, FBXL15, FBXO11, FBXO39, FBXW12, FBXW9, FCN1, FCN2, FERRY3, FGF11, FGF23, FGF6, FIG4, FIGNL1, FKBP9, FLOT2, FMNL1, FOXN1, FOXN2, FOXO3, FRZB, FSHR, FUCA1, FXR2, FZD2, G0S2, G6PC3, GABARAP, GADD45GIP1, GAL, GALE, GALNT8, GATA2, GATAD1, GBF1, GBGT1, GCDH, GDF11, GDF7, GDPGP1, GET3, GFAP, GGCX, GGTLC2, GIP, GIT1, GJC1, GJE1, GK5, GLCCI1, GLS2, GLT8D1, GLUD1, GLYCTK, GMNC, GMPPB, GNAI2, GNAT1, GNGT1, GNGT2, GNL3, GNLY, GNMT, GNPTAB, GNRH1, GNS, GOSR1, GOSR2, GPATCH8, GPNMB, GPR152, GPR19, GPR62, GPR84, GPRC5A, GPRC5D, GPS2, GPX1, GRB10, GRHL1, GRIN2B, GRIP1, GRK4, GRK7, GRM2, GRN, GSG1, GSTCD, GSTO1, GSTO2, GSTP1, GTF2A1L, GTF2H3, GTF3C5, GTPBP2, GTSF1, GUCY2D, HABP4, HAPLN3, HAUS3, HAUS4, HCAR1, HCAR2, HCAR3, HDAC5, HDDC2, HEBP1, HELB, HEPACAM2, HES7, HEXIM1, HEXIM2, HEY2, HEYL, HGFAC, HHAT, HIC2, HIGD1B, HINT3, HIP1R, HIVEP2, HLCS, HMGA2, HMGCL, HNRNPA1, HNRNPC, HNRNPR, HNRNPU, HOOK2, HOXB1, HOXB13, HOXB2, HOXB3, HOXB4, HOXB5, HOXB6, HOXB7, HOXB8, HOXB9, HOXC10, HOXC11, HOXC12, HOXC13, HOXC4, HOXC5, HOXC6, HOXC8, HOXC9, HPCAL1, HPCAL4, HPS6, HROB, HS1BP3, HSD11B1, HSD17B3, HSD17B6, HSP90AB1, HTR1D, HTT, HYAL3, HYCC1, IAH1, ICA1, ID3, IDH2, IER2, IFNG, IFNLR1, IFRD2, IFT20, IGF1, IGF2BP1, IGF2BP3, IGFBP6, IGHMBP2, IGLL5, IHO1, IKZF1, IKZF4, IL1RAP, IL20RB, IL22, IL22RA1, IL23A, IL25, IL26, IL27RA, IL31, IL6, IMMT, IMPA2, IMPDH2, INA, INKA1, INKA2, INTS12, IP6K1, IP6K2, IQCF1, IQCF2, IQCF3, IQCF5, IQCF6, IQGAP1, IRAK3, IRF6, ISG20, ITGA2B, ITGA5, ITGA7, ITGB1BP1, ITGB3, ITGB7, ITIH1, ITIH3, ITIH4, ITPRID1, ITPRID2, ITPRIP, JPH4, JUNB, KANSL1, KAT7, KBTBD12, KBTBD2, KCMF1, KCNA1, KCNA5, KCNA6, KCNAB3, KCND3, KCNF1, KCNH1, KCNIP2, KCNJ15, KCNJ6, KCNK12, KCNQ4, KCTD11, KCTD9, KDM1A, KDM3A, KDM6B, KIAA0408, KIAA0753, KIF18B, KIF7, KLC4, KLF1, KLF11, KLHDC3, KLHDC8B, KLHL33, KLHL7, KLLN, KMT5A, KMT5B, KNTC1, KPNB1, KRABD2, KRCC1, KRIT1, KRT1, KRT18, KRT2, KRT3, KRT4, KRT5, KRT6A, KRT6B, KRT6C, KRT71, KRT72, KRT73, KRT74, KRT75, KRT76, KRT77, KRT78, KRT79, KRT8, KRT81, KRT82, KRT83, KRT84, KRT85, KRT86, L3MBTL2, LACRT, LACTBL1, LAMB2, LAMB3, LANCL2, LAPTM4A, LDAH, LDB1, LDLRAD4, LEMD3, LHCGR, LIPF, LIPJ, LIPK, LIPM, LIPN, LLPH, LPIN3, LRIG2, LRP1, LRP10, LRP5, LRP6, LRPAP1, LRRC37A, LRRC37A2, LRRC43, LRRC73, LRRC74B, LRRD1, LSM12, LSM5, LSMEM2, LUZP1, LYAR, LYL1, LYN, LYPLA2, LZTR1, MACF1, MAD2L1BP, MAFB, MAGI3, MALSU1, MAN2B1, MANF, MANSC1, MAP3K12, MAP4, MAPK1, MAPT, MARF1, MAST1, MAT2A, MATN3, MC2R, MC5R, MCAT, MCC, MCHR1, MCM2, MDM2, MEA1, MED22, MED31, MEI1, MEIOC, MEOX1, MESP1, MESP2, METTL17, MFGE8, MFSD2A, MGLL, MICAL1, MIMS1, MINPP1, MIOS, MIP, MISP3, MLLT10, MLXIP, MMP14, MMP19, MMRN2, MON1A, MORC3, MOS, MOV10, MPDU1, MPHOSPH9, MPP2, MPP3, MPV17L, MRGPRD, MRGPRF, MRI1, MRPL14, MRPL2, MRPL21, MRPL35, MRPL52, MRPS18A, MRTFB, MSANTD1, MSH2, MSH6, MSL2, MSRB3, MST1, MST1R, MTCL3, MTERF1, MTPN, MTRFR, MUSTN1, MXD4, MXI1, MYBPC1, MYCL, MYEOV, MYG1, MYH10, MYH11, MYH6, MYH7, MYL4, MYL6, MYL6B, MYMK, MYO18A, MYO1A, MYOM3, NAA38, NAA80, NAB2, NABP2, NACA, NACC1, NAGA, NAGS, NANOS3, NCK1, NCKAP1, NCKAP1L, NCKIPSD, NCOA7, NCOR2, NDE1, NDEL1, NDRG2, NDUFA6, NDUFA9, NDUFAF3, NDUFS5, NDUFS8, NDUFV1, NEBL, NEK4, NEK8, NEMP1, NEURL1, NEURL4, NEUROD4, NFAM1, NFE2, NFE2L1, NFIX, NFKB2, NFKBIE, NFYC, NGDN, NGFR, NGRN, NICN1, NISCH, NLGN2, NMBR, NME6, NMT1, NOL10, NOLC1, NOMO1, NOP14, NPEPPS, NPFF, NPIPA1, NPIPA2, NPIPA3, NPIPA5, NPNT, NPY, NR2E1, NREP, NSF, NSRP1, NT5C1A, NT5C2, NT5C3A, NT5DC2, NTAN1, NUDT8, NUFIP2, NUP107, NUP205, NUP35, NUP37, NUP42, NUTM2A, NUTM2D, NXPH1, NXPH3, OBP2B, ODC1, ODF4, OGA, OGFOD2, OR10A7, OR10P1, OR11G2, OR11H4, OR11H6, OR2AP1, OR4K1, OR4K13, OR4K14, OR4K15, OR4K17, OR4K2, OR4K5, OR4L1, OR4M1, OR4N2, OR4N5, OR4Q3, OR5AU1, OR6C1, OR6C2, OR6C3, OR6C4, OR6C6, OR6C65, OR6C68, OR6C70, OR6C74, OR6C75, OR6C76, OR6J1, OR6S1, OR9K2, ORMDL2, OSBPL9, OSGEP, OSR1, OSTM1, OSTN, OTOGL, OTOP1, OVGP1, OXA1L, OXCT2, P2RX6, P3H2, P4HTM, PA2G4, PABPC4, PABPN1, PACSIN2, PAH, PALM3, PAN2, PAPSS2, PAQR9, PARN, PARP11, PARP2, PARP3, PARPBP, PAWR, PBRM1, PCBP2, PCBP4, PCCB, PCGF6, PCOLCE2, PDCD11, PDCD4, PDE1A, PDE1B, PDE1C, PDIA6, PDXDC1, PENK, PER1, PEX1, PEX11A, PEX39, PEX6, PFAS, PFDN5, PFKFB4, PHB1, PHETA2, PHF12, PHF23, PHF5A, PHF7, PHOSPHO1, PI4KA, PIGP, PIGS, PIP4K2A, PIP4P1, PIPOX, PITHD1, PITPNM1, PITPNM2, PITPNM3, PITX3, PLA2G10, PLAG1, PLCD3, PLCG1, PLD5, PLEKHM1, PLGLB2, PLIN1, PLS1, PLSCR3, PLXNA1, PLXNB1, PMCH, PMEL, PMM1, PNMA2, PNP, PNRC2, POC1A, PODNL1, PODXL2, POLDIP2, POLDIP3, POLG, POLH, POLN, POLR1A, POLR1C, POLR2A, POLR3H, POTEG, PPA2, PPIE, PPIL2, PPIL6, PPM1F, PPM1J, PPM1M, PPP1R12A, PPP1R17, PPP1R1A, PPP1R1C, PPP1R21, PPP1R3E, PPP2R2A, PPP2R3A, PPP2R5D, PPP6R3, PPRC1, PPT1, PPY, PRAC1, PRAME, PRDX2, PRELID3A, PRIM1, PRKACA, PRKAR2A, PRKCD, PRMT5, PRMT8, PROCA1, PRR13, PRR23E, PSD, PSMB11, PSMB5, PSMG2, PTCD3, PTCH1, PTCRA, PTEN, PTGES3, PTK2B, PTK7, PTPN2, PTPRK, PTPRQ, PTPRT, PUM2, PXYLP1, PYDC2, PYM1, PYY, QARS1, QRICH1, RAB34, RAB5B, RAB7A, RAD23A, RAD51AP1, RAD54L2, RALGDS, RANGAP1, RANGRF, RAP1A, RAP1B, RARG, RASA2, RASSF3, RBM20, RBM23, RBM48, RBM5, RBM6, RBMS2, RBX1, RCOR3, RDH16, RDH5, REEP1, REEP5, REM2, RETSAT, REXO4, RFT1, RFX1, RGPD2, RGS12, RHBDL2, RHCG, RHOA, RHOB, RHOC, RILPL1, RILPL2, RIMBP3C, RIMS3, RIPPLY3, RLBP1, RLF, RLN3, RNASE1, RNASE10, RNASE11, RNASE12, RNASE13, RNASE2, RNASE3, RNASE4, RNASE6, RNASE7, RNASE8, RNASE9, RNASEH2A, RNASEK, RNF11, RNF123, RNF146, RNF181, RNF212B, RNF217, RNF222, RNF4, RNF41, RNF7, RNLS, RNMT, RP9, RPA3, RPEL1, RPGRIP1, RPIA, RPL11, RPL23A, RPL26, RPL29, RPL41, RPL7A, RPL7L1, RPN1, RPRML, RPS20, RPS26, RRM2, RRN3, RRP36, RRP7A, RRP9, RSKR, RSPH9, RSPO3, RSRC2, RTBDN, RUNDC3A, RUVBL1, RXRA, SAMD1, SAMD9, SAMD9L, SARDH, SARM1, SARNP, SAT2, SAXO6, SBNO1, SCML4, SCUBE1, SDC1, SDCCAG8, SDF2, SDF2L1, SDR16C5, SDR9C7, SEC61A1, SEC61G, SEC63, SEH1L, SEMA3F, SEMA3G, SEMA4B, SENP3, SEPTIN14, SEPTIN3, SERHL2, SERPIND1, SERTAD4, SESN1, SEZ6, SFMBT1, SFR1, SFTPB, SFXN2, SH2D6, SH3BP2, SH3PXD2A, SHBG, SHISA5, SHISA8, SHLD2, SHOC2, SIM2, SKAP1, SKIDA1, SLC13A2, SLC13A4, SLC13A5, SLC16A1, SLC16A11, SLC16A13, SLC22A17, SLC22A7, SLC25A17, SLC25A20, SLC25A35, SLC25A36, SLC25A39, SLC26A6, SLC29A1, SLC2A4, SLC2A6, SLC35B1, SLC35B2, SLC35D2, SLC35E3, SLC35G2, SLC35G6, SLC39A2, SLC39A5, SLC46A1, SLC4A1, SLC5A8, SLC61A1, SLC68A1, SLC6A4, SLC71A2, SLC75A1, SLC7A4, SLC7A7, SLC7A8, SLC9A9, SLK, SMAP2, SMARCC1, SMARCC2, SMC3, SMDT1, SMNDC1, SMPD2, SMUG1, SMYD1, SNAP29, SNCG, SNF8, SNRNP35, SNU13, SNX11, SNX3, SOAT2, SOBP, SOST, SOX14, SOX15, SP1, SP7, SPAG5, SPAG6, SPATA32, SPATS1, SPCS1, SPDYE4, SPEM1, SPEM2, SPIC, SPINK8, SPIRE1, SPMIP3, SPMIP7, SPMIP9, SPOP, SPPL2C, SPRY2, SPRYD3, SPRYD4, SPSB4, SREBF2, SRF, SRP19, SRSF10, SSH2, ST13, ST3GAL5, ST7L, STAB1, STAG1, STAMBPL1, STAT2, STAT6, STEAP1B, STH, STIMATE, STIMATE-MUSTN1, STK31, STKLD1, STMN4, STMP1, STN1, STON1, STON1-GTF2A1L, STPG4, STRA8, STX10, SUCLG1, SUFU, SUOX, SUPT16H, SUPT3H, SUPT6H, SURF1, SURF2, SURF4, SURF6, SYCE2, SYCP3, SYT1, SYT14, TAC3, TAC4, TAF1B, TAF5, TAFA3, TAOK1, TARBP2, TBC1D30, TBCK, TBK1, TBKBP1, TBX10, TBX21, TCEA3, TCF20, TCF7L1, TCIRG1, TCTA, TCTN2, TDRD15, TEF, TEKT1, TEP1, TESMIN, TESPA1, TET2, TEX264, TEX46, TFDP2, TGOLN2, TGS1, THAP7, THEMIS, THNSL2, THTPA, TICRR, TIGAR, TIMELESS, TJAP1, TLCD1, TLR9, TMA7, TMBIM4, TMCO2, TMED2, TMEM101, TMEM102, TMEM107, TMEM128, TMEM134, TMEM140, TMEM150A, TMEM151B, TMEM207, TMEM253, TMEM256, TMEM63B, TMEM68, TMEM88, TMEM89, TMEM95, TMIGD1, TMIGD3, TMSB10, TMT1B, TMUB2, TNFAIP1, TNFRSF13C, TNFSF12, TNFSF12-TNFSF13, TNFSF13, TNIP2, TNK1, TNNC1, TNPO2, TNS2, TOB2, TOMM7, TOP1, TOP3B, TP53, TP53I13, TP63, TPCN2, TPD52L1, TPPP2, TPRA1, TRA2A, TRABD2A, TRAF3IP3, TRAF4, TRAF5, TRAIP, TRAPPC1, TREX1, TRIM35, TRIM8, TRIR, TRIT1, TRMT1, TRMT11, TRPC1, TSPAN9, TSPO, TSSK1B, TTBK1, TTC3, TTC32, TTC39A, TTC5, TTC7A, TTLL1, TTLL12, TTLL13, TTLL6, TUBB6, TWF2, TXNDC17, TXNRD3, U2SURP, UBA7, UBE2L3, UBE2Z, UBTF, UCN2, UMAD1, UNC119, UNC93B1, UQCC5, UQCRC1, USP19, USP39, USP4, UTP20, UTP25, UTS2B, VAMP2, VAMP5, VAMP8, VAV2, VEGFA, VMA12, VOPP1, VPREB1, VPS26C, VPS33A, VPS37B, VPS50, VSTM2A, VTA1, VTN, VWC2, WASHC3, WBP1L, WBP2NL, WDR35, WDR5, WDR6, WDR77, WDR82, WDR83, WDR83OS, WDR91, WDR93, WIF1, WNT2B, WNT3, WNT4, WNT9B, WRAP53, XAF1, XKR4, XPNPEP1, XPNPEP3, XPO5, XPOT, XRCC6, XRN1, YBX2, YDJC, YIPF3, YJU2B, YPEL1, YTHDC2, YWHAQ, ZBTB18, ZBTB24, ZBTB38, ZBTB39, ZBTB4, ZBTB40, ZC3H10, ZC3H7B, ZCCHC8, ZFHX2, ZFP69, ZFP69B, ZFYVE28, ZHX3, ZMPSTE24, ZNF136, ZNF20, ZNF219, ZNF280A, ZNF318, ZNF367, ZNF385A, ZNF433, ZNF436, ZNF439, ZNF44, ZNF440, ZNF441, ZNF442, ZNF443, ZNF490, ZNF491, ZNF519, ZNF563, ZNF564, ZNF589, ZNF625, ZNF652, ZNF664, ZNF684, ZNF69, ZNF700, ZNF709, ZNF710, ZNF713, ZNF740, ZNF763, ZNF774, ZNF791, ZNF799, ZNF823, ZNF844, ZNF878, ZPBP, ZSWIM4
Column: mmc12.xlsx-Sheet1-Unnamed_1

Genes (1638): A4GALT, AAAS, AARS2, ABCB9, ABCC1, ABCC10, ABHD14A, ABHD14A-ACY1, ABHD14B, ABHD15, ABHD2, ABHD4, ABI3, ABTB1, ACADVL, ACAN, ACAP1, ACBD4, ACIN1, ACKR5, ACO2, ACTA2, ACTR1A, ACY1, ACY3, ADAM11, ADAM17, ADAMTS13, ADAMTSL2, ADD1, ADD3, ADGRG6, ADIRF, ADORA3, ADRA1A, ADRA2A, ADRA2C, ADSS2, AEN, AFG1L, AFG3L2, AGBL3, AGBL4, AIFM3, AIG1, AIP, AJUBA, AK9, AKAP3, AKAP9, AKIRIN1, AKR1B1, AKR1B10, AKR1B15, AKT3, ALAS1, ALDH3B1, ALDH3B2, ALDOC, ALOX12, ALOX12B, ALOX15B, ALOXE3, AMHR2, AMIGO3, AMT, ANG, ANKIB1, ANKRD13B, ANKRD22, ANKRD52, ANKRD62, ANO4, ANPEP, AOPEP, AP1G2, AP3S2, APC, APEH, APEX1, APOB, APOF, APOLD1, ARFGAP3, ARHGAP27, ARHGEF15, ARHGEF38, ARHGEF40, ARIH2, ARL1, ARL17A, ARL17B, ARL3, ARL6IP4, ARMC2, ARMC3, ARMH3, ARPIN-AP3S2, AS3MT, ASAP2, ASAP3, ASB16, ASCL1, ASGR1, ASGR2, ATAD1, ATF7, ATOH8, ATP1B2, ATP1B3, ATP5F1B, ATP5MC1, ATP5MC2, ATP5MGL, ATP5MK, ATP5PB, ATP6V0A2, ATP6V1C2, ATR, ATRIP, ATXN7L3, AURKB, AVL9, B3GNT4, B4GALNT2, BACC1, BAP1, BAZ2A, BBIP1, BBS9, BCL2L14, BCL2L2, BCL2L2-PABPN1, BCL6B, BCL7A, BEST2, BFAR, BICRAL, BIK, BLMH, BLOC1S1, BLTP2, BMERB1, BMI1, BMP8A, BMP8B, BMPER, BMPR1A, BNIP3L, BORCS5, BORCS6, BORCS7, BPGM, BPNT2, BRD3, BRME1, BSN, C10orf95, C11orf24, C12orf42, C12orf56, C14orf119, C14orf93, C17orf100, C19orf53, C19orf67, C1GALT1, C1QA, C1QB, C1QC, C1QL1, C1orf162, C1orf185, C1orf74, C2orf68, C3orf62, C6orf58, CABP2, CABP4, CACFD1, CACNA1A, CALCOCO1, CALCOCO2, CALCR, CALD1, CALHM1, CALHM2, CALHM3, CALM2, CALR, CAMK1G, CAMKV, CAMP, CAND1, CAP1, CAPG, CAPN11, CAPZA1, CATSPERE, CBX1, CBX5, CC2D1A, CCDC116, CCDC126, CCDC134, CCDC42, CCDC43, CCDC50, CCDC51, CCDC62, CCDC71, CCDC92, CCNB1IP1, CCND2, CD164, CD300LG, CD63, CD68, CDC14B, CDC25A, CDC27, CDC42, CDC5L, CDCA2, CDH24, CDHR4, CDK2, CDK2AP1, CDK2AP2, CDK6, CDKN1B, CDKN2C, CEBPE, CEL, CELA3A, CELA3B, CELSR3, CENPM, CENPW, CEP170, CEP192, CEP20, CEP57L1, CEP76, CFAP43, CFAP58, CFAP97D1, CHADL, CHAF1B, CHCHD6, CHCHD7, CHD3, CHD6, CHKA, CHPT1, CHRNB1, CHST2, CIB1, CIDEA, CIMIP7, CITED4, CLDN1, CLDN14, CLDN16, CLDN18, CLDN7, CLEC10A, CLIP1, CMTM5, CNNM2, CNOT4, CNPY2, CNPY3, CNR2, CNTROB, COBL, COL17A1, COL28A1, COL5A1, COL7A1, COL9A2, COMMD3, COMMD3-BMI1, COPZ1, COPZ2, COQ10A, CORO1B, CORO6, COX20, CPD, CPM, CPSF3, CPT1A, CRACR2A, CREBL2, CRHR1, CRIP3, CRKL, CRTC3, CRYBA1, CS, CSAD, CSDC2, CTC1, CTDNEP1, CTTNBP2NL, CUEDC2, CUL7, CUL9, CXXC4, CYB5D1, CYB5R3, CYP17A1, CYP2D6, CYP51A1, CYREN, CYS1, DAD1, DAG1, DALRD3, DAND5, DBF4B, DBH, DCAF1, DCAF15, DCAKD, DCD, DCP2, DDC, DDX20, DDX47, DDX55, DENR, DESI1, DESI2, DGKA, DHPS, DHRS13, DHRS2, DHRS4, DHRS4L2, DHX30, DIABLO, DLG4, DLK2, DLX3, DLX4, DMRTA2, DNAAF19, DNAH1, DNAH10, DNAH2, DNAH6, DNAJB7, DNAJB8, DNAJC1, DNAJC10, DNAJC14, DNASE2, DNPH1, DOCK3, DOCK5, DOK7, DPYSL2, DRAM1, DRC5, DUSP16, DUSP19, DUSP3, DUSP5, DUSP7, DVL2, DYRK1A, DYRK2, DYRK4, E2F2, EBF2, EBLN1, ECHDC1, EDDM3A, EDDM3B, EEFSEC, EFCAB13, EFCAB5, EFNB3, EFS, EFTUD2, EGFR, EIF2AK3, EIF2B1, EIF4A1, EIF4B, EIF5A, ELAVL4, ELMOD3, ELOA, ELOVL3, ELP5, EMILIN3, EMP1, EP300, EPB41L4A, EPCAM, EPHA8, EPHB1, EPHB2, EPS15, ERAL1, ERBB3, ERCC6L2, ERG, ERVW-1, ESPL1, ESYT1, ETV4, ETV6, EXO5, FABP1, FAF1, FAM117A, FAM133B, FAM163B, FAM171A2, FAM180A, FAM187A, FAM193A, FAM221A, FAM222B, FAM234B, FAM25A, FANCC, FANCI, FARSA, FAS, FBP1, FBP2, FBXL15, FBXO11, FBXO39, FBXW12, FBXW9, FCN1, FCN2, FERRY3, FGF11, FGF23, FGF6, FIG4, FIGNL1, FKBP9, FLOT2, FMNL1, FOXN1, FOXN2, FOXO3, FRZB, FSHR, FUCA1, FXR2, FZD2, G0S2, G6PC3, GABARAP, GADD45GIP1, GAL, GALE, GALNT8, GATA2, GATAD1, GBF1, GBGT1, GCDH, GDF11, GDF7, GDPGP1, GET3, GFAP, GGCX, GGTLC2, GIP, GIT1, GJC1, GJE1, GK5, GLCCI1, GLS2, GLT8D1, GLUD1, GLYCTK, GMNC, GMPPB, GNAI2, GNAT1, GNGT1, GNGT2, GNL3, GNLY, GNMT, GNPTAB, GNRH1, GNS, GOSR1, GOSR2, GPATCH8, GPNMB, GPR152, GPR19, GPR62, GPR84, GPRC5A, GPRC5D, GPS2, GPX1, GRB10, GRHL1, GRIN2B, GRIP1, GRK4, GRK7, GRM2, GRN, GSG1, GSTCD, GSTO1, GSTO2, GSTP1, GTF2A1L, GTF2H3, GTF3C5, GTPBP2, GTSF1, GUCY2D, HABP4, HAPLN3, HAUS3, HAUS4, HCAR1, HCAR2, HCAR3, HDAC5, HDDC2, HEBP1, HELB, HEPACAM2, HES7, HEXIM1, HEXIM2, HEY2, HEYL, HGFAC, HHAT, HIC2, HIGD1B, HINT3, HIP1R, HIVEP2, HLCS, HMGA2, HMGCL, HNRNPA1, HNRNPC, HNRNPR, HNRNPU, HOMEZ, HOOK2, HOXB1, HOXB13, HOXB2, HOXB3, HOXB4, HOXB5, HOXB6, HOXB7, HOXB8, HOXB9, HOXC10, HOXC11, HOXC12, HOXC13, HOXC4, HOXC5, HOXC6, HOXC8, HOXC9, HPCAL1, HPCAL4, HPS6, HROB, HS1BP3, HSD11B1, HSD17B3, HSD17B6, HSP90AB1, HTR1D, HTT, HYAL3, HYCC1, IAH1, ICA1, ID3, IDH2, IER2, IFNG, IFNLR1, IFRD2, IFT20, IGF1, IGF2BP1, IGF2BP3, IGFBP6, IGHMBP2, IGLL5, IHO1, IKZF1, IKZF4, IL1RAP, IL20RB, IL22, IL22RA1, IL23A, IL25, IL26, IL27RA, IL31, IL6, IMMT, IMPA2, IMPDH2, INA, INKA1, INKA2, INTS12, IP6K1, IP6K2, IQCF1, IQCF2, IQCF3, IQCF5, IQCF6, IQGAP1, IRAK3, IRF6, ISG20, ITGA2B, ITGA5, ITGA7, ITGB1BP1, ITGB3, ITGB7, ITIH1, ITIH3, ITIH4, ITPRID1, ITPRID2, ITPRIP, JPH4, JUNB, KANSL1, KAT7, KBTBD12, KBTBD2, KCMF1, KCNA1, KCNA5, KCNA6, KCNAB3, KCND3, KCNF1, KCNH1, KCNIP2, KCNJ15, KCNJ6, KCNK12, KCNQ4, KCTD11, KCTD9, KDM1A, KDM3A, KDM6B, KIAA0408, KIAA0753, KIF18B, KIF7, KLC4, KLF1, KLF11, KLHDC3, KLHDC8B, KLHL33, KLHL7, KLLN, KMT5A, KMT5B, KNTC1, KPNB1, KRABD2, KRCC1, KRIT1, KRT1, KRT18, KRT2, KRT3, KRT4, KRT5, KRT6A, KRT6B, KRT6C, KRT71, KRT72, KRT73, KRT74, KRT75, KRT76, KRT77, KRT78, KRT79, KRT8, KRT81, KRT82, KRT83, KRT84, KRT85, KRT86, L3MBTL2, LACRT, LACTBL1, LAMB2, LAMB3, LANCL2, LAPTM4A, LDAH, LDB1, LDLRAD4, LEMD3, LHCGR, LIPF, LIPJ, LIPK, LIPM, LIPN, LLPH, LOC102724197, LPIN3, LRIG2, LRP1, LRP10, LRP5, LRP6, LRPAP1, LRRC37A, LRRC37A2, LRRC43, LRRC73, LRRD1, LSM12, LSM5, LSMEM2, LUZP1, LYAR, LYL1, LYN, LYPLA2, LZTR1, MACF1, MAD2L1BP, MAFB, MAGI3, MALSU1, MAN2B1, MANF, MANSC1, MAP3K12, MAP4, MAPK1, MAPT, MARF1, MAST1, MAT2A, MATN3, MC2R, MC5R, MCAT, MCC, MCHR1, MCM2, MDM2, MEA1, MED22, MED31, MEI1, MEIOC, MEOX1, MESP1, MESP2, METTL17, MFGE8, MFSD2A, MGLL, MICAL1, MIMS1, MINPP1, MIOS, MIP, MLLT10, MLXIP, MMP14, MMP19, MMRN2, MON1A, MORC3, MOS, MOV10, MPDU1, MPHOSPH9, MPP2, MPP3, MPV17L, MRGPRD, MRGPRF, MRI1, MRPL14, MRPL2, MRPL21, MRPL35, MRPL52, MRPS17, MRPS18A, MRTFB, MSANTD1, MSH2, MSH6, MSL2, MSRB3, MST1, MST1R, MTCL3, MTERF1, MTPN, MTRFR, MUSTN1, MXD4, MXI1, MYBPC1, MYCL, MYEOV, MYG1, MYH10, MYH11, MYH6, MYH7, MYL4, MYL6, MYL6B, MYMK, MYO18A, MYO1A, MYOM3, NAA38, NAB2, NABP2, NACA, NACC1, NAGA, NAGS, NANOS3, NCK1, NCKAP1, NCKAP1L, NCKIPSD, NCOA7, NCOR2, NDE1, NDEL1, NDRG2, NDUFA6, NDUFA9, NDUFAF3, NDUFS5, NDUFS8, NDUFV1, NEBL, NEK4, NEK8, NEMP1, NEURL1, NEURL4, NEUROD4, NFAM1, NFE2, NFE2L1, NFIX, NFKB2, NFKBIE, NFYC, NGDN, NGFR, NGRN, NICN1, NISCH, NLGN2, NMBR, NME6, NMT1, NOL10, NOLC1, NOMO1, NOP14, NPEPPS, NPFF, NPIPA1, NPIPA2, NPIPA3, NPIPA5, NPNT, NPY, NR2E1, NREP, NSF, NSRP1, NT5C1A, NT5C2, NT5C3A, NT5DC2, NTAN1, NUDT8, NUFIP2, NUP107, NUP205, NUP35, NUP37, NUP42, NUTM2A, NUTM2D, NXPH1, NXPH3, OBP2B, ODC1, ODF4, OGA, OGFOD2, OR10A7, OR10P1, OR11G2, OR11H4, OR11H6, OR2AP1, OR4K1, OR4K13, OR4K14, OR4K15, OR4K17, OR4K2, OR4K5, OR4L1, OR4M1, OR4N2, OR4N5, OR4Q3, OR5AU1, OR6C1, OR6C2, OR6C3, OR6C4, OR6C6, OR6C65, OR6C68, OR6C70, OR6C74, OR6C75, OR6C76, OR6J1, OR6S1, OR9K2, ORMDL2, OSBPL9, OSGEP, OSR1, OSTM1, OSTN, OTOGL, OTOP1, OVGP1, OXA1L, OXCT2, P2RX6, P3H2, P4HTM, PA2G4, PABPC4, PABPN1, PACSIN2, PAH, PALM3, PAN2, PAPSS2, PAQR9, PARN, PARP11, PARP2, PARP3, PARPBP, PAWR, PBRM1, PCBP2, PCBP4, PCCB, PCGF6, PCOLCE2, PDCD11, PDCD4, PDE1A, PDE1B, PDE1C, PDIA6, PDXDC1, PENK, PER1, PEX1, PEX11A, PEX39, PEX6, PFAS, PFDN5, PFKFB4, PHB1, PHETA2, PHF12, PHF23, PHF5A, PHF7, PHOSPHO1, PI4KA, PIGP, PIGS, PIP4K2A, PIP4P1, PIPOX, PITHD1, PITPNM1, PITPNM2, PITPNM3, PITX3, PLA2G10, PLAG1, PLCD3, PLCG1, PLD5, PLEKHM1, PLGLB2, PLIN1, PLS1, PLXNA1, PLXNB1, PMCH, PMEL, PMM1, PNMA2, PNP, PNRC2, POC1A, PODNL1, PODXL2, POLDIP2, POLDIP3, POLG, POLH, POLN, POLR1A, POLR1C, POLR2A, POLR3H, POTEM, PPA2, PPIE, PPIL2, PPIL6, PPM1F, PPM1J, PPM1M, PPP1R12A, PPP1R17, PPP1R1A, PPP1R1C, PPP1R21, PPP1R3E, PPP2R2A, PPP2R3A, PPP2R5D, PPP6R3, PPRC1, PPT1, PPY, PRAC1, PRAME, PRDX2, PRELID3A, PRIM1, PRKACA, PRKAR2A, PRKCD, PRMT5, PRMT8, PROCA1, PRR13, PRR23E, PSD, PSMB11, PSMB5, PSMG2, PTCD3, PTCH1, PTCRA, PTEN, PTGES3, PTK2B, PTK7, PTPN2, PTPRK, PTPRQ, PTPRT, PUM2, PXYLP1, PYDC2, PYM1, PYY, QRICH1, RAB34, RAB5B, RAB7A, RAD23A, RAD51AP1, RAD54L2, RALGDS, RANGAP1, RANGRF, RAP1A, RAP1B, RARG, RASA2, RASSF3, RBM15B, RBM20, RBM23, RBM48, RBM5, RBM6, RBMS2, RBX1, RCOR3, RDH16, RDH5, REEP1, REEP5, REM2, RETSAT, REXO4, RFLNA, RFT1, RFX1, RGPD2, RGS12, RHBDL2, RHCG, RHOA, RHOB, RHOC, RILPL1, RILPL2, RIMBP3B, RIMBP3C, RIMS3, RIPPLY3, RLBP1, RLF, RLN3, RNASE1, RNASE10, RNASE11, RNASE12, RNASE13, RNASE2, RNASE3, RNASE4, RNASE6, RNASE7, RNASE8, RNASE9, RNASEH2A, RNASEK, RNF11, RNF123, RNF146, RNF181, RNF212B, RNF217, RNF222, RNF4, RNF41, RNF7, RNLS, RNMT, RP9, RPA3, RPEL1, RPGRIP1, RPIA, RPL11, RPL23A, RPL26, RPL29, RPL41, RPL7A, RPL7L1, RPN1, RPRML, RPS20, RPS26, RRM2, RRN3, RRP36, RRP7A, RRP9, RSKR, RSPH9, RSPO3, RSRC2, RTBDN, RUNDC3A, RUVBL1, RXRA, SAMD1, SAMD9, SAMD9L, SARDH, SARM1, SARNP, SAT2, SAXO6, SBNO1, SCML4, SCUBE1, SDC1, SDCCAG8, SDF2, SDF2L1, SDR16C5, SDR9C7, SEC61A1, SEC61G, SEC63, SEH1L, SEMA3F, SEMA3G, SEMA4B, SENP3, SEPTIN3, SERHL2, SERPIND1, SERTAD4, SESN1, SEZ6, SFMBT1, SFR1, SFTPB, SFXN2, SH2D6, SH3BP2, SH3PXD2A, SHBG, SHISA5, SHISA8, SHLD2, SHOC2, SIM2, SKAP1, SKIDA1, SLC13A2, SLC13A4, SLC13A5, SLC16A1, SLC16A11, SLC16A13, SLC22A17, SLC22A7, SLC25A17, SLC25A20, SLC25A35, SLC25A36, SLC25A39, SLC26A6, SLC29A1, SLC2A4, SLC2A6, SLC35B1, SLC35B2, SLC35D2, SLC35E3, SLC35G2, SLC35G6, SLC39A2, SLC39A5, SLC46A1, SLC4A1, SLC5A8, SLC61A1, SLC68A1, SLC6A4, SLC71A2, SLC75A1, SLC7A4, SLC7A7, SLC7A8, SLC9A9, SLK, SMAP2, SMARCC1, SMARCC2, SMC3, SMDT1, SMNDC1, SMPD2, SMUG1, SMYD1, SNAP29, SNCG, SNF8, SNRNP35, SNU13, SNX11, SNX3, SOAT2, SOBP, SOST, SOX14, SOX15, SP1, SP7, SPAG5, SPAG6, SPATA32, SPATS1, SPCS1, SPDYE4, SPEM1, SPEM2, SPIC, SPINK8, SPIRE1, SPMIP3, SPMIP7, SPMIP9, SPOP, SPPL2C, SPRY2, SPRYD3, SPRYD4, SPSB4, SREBF2, SRF, SRP19, SRSF10, SSH2, ST13, ST3GAL5, ST7L, STAB1, STAG1, STAMBPL1, STAT2, STAT6, STEAP1B, STH, STIMATE, STIMATE-MUSTN1, STK31, STKLD1, STMN4, STMP1, STN1, STON1, STON1-GTF2A1L, STPG4, STRA8, STX10, SUCLG1, SUFU, SUOX, SUPT16H, SUPT3H, SUPT6H, SURF1, SURF2, SURF4, SURF6, SYCE2, SYCP3, SYT1, SYT14, TAC3, TAC4, TAF1B, TAF5, TAFA3, TAOK1, TARBP2, TBC1D30, TBCK, TBK1, TBKBP1, TBX10, TBX21, TCEA3, TCF20, TCF7L1, TCIRG1, TCTA, TCTN2, TDRD15, TEF, TEKT1, TEP1, TESMIN, TESPA1, TET2, TEX264, TEX46, TFDP2, TGOLN2, TGS1, THAP7, THEMIS, THNSL2, THTPA, TICRR, TIGAR, TIMELESS, TJAP1, TLCD1, TLR9, TMA7, TMBIM4, TMCO2, TMED2, TMEM101, TMEM102, TMEM107, TMEM128, TMEM134, TMEM140, TMEM150A, TMEM151B, TMEM207, TMEM253, TMEM256, TMEM63B, TMEM68, TMEM88, TMEM89, TMEM95, TMIGD1, TMSB10, TMT1B, TMUB2, TNFAIP1, TNFRSF13C, TNFSF12, TNFSF12-TNFSF13, TNFSF13, TNIP2, TNK1, TNNC1, TNPO2, TNS2, TOB2, TOMM7, TOP1, TOP3B, TP53, TP53I13, TP63, TPCN2, TPD52L1, TPPP2, TPRA1, TRA2A, TRABD2A, TRAF3IP3, TRAF4, TRAF5, TRAIP, TRAPPC1, TREX1, TRIM35, TRIM8, TRIR, TRIT1, TRMT1, TRMT11, TRPC1, TSPAN9, TSPO, TSSK1B, TTBK1, TTC3, TTC32, TTC39A, TTC5, TTC7A, TTLL1, TTLL12, TTLL13, TTLL6, TUBB6, TWF2, TXNDC17, TXNRD3, U2SURP, UBA7, UBE2L3, UBE2Z, UBTF, UCN2, UMAD1, UNC119, UNC93B1, UQCC5, UQCRC1, USP19, USP39, USP4, UTP20, UTP25, UTS2B, VAMP2, VAMP5, VAMP8, VAV2, VEGFA, VMA12, VOPP1, VPREB1, VPS26C, VPS33A, VPS37B, VPS50, VSTM2A, VTA1, VTN, VWC2, WASHC3, WBP1L, WBP2NL, WDR35, WDR5, WDR6, WDR77, WDR82, WDR83, WDR83OS, WDR91, WDR93, WIF1, WNT2B, WNT3, WNT4, WNT9B, WRAP53, XAF1, XKR4, XPNPEP1, XPNPEP3, XPO5, XPOT, XRCC6, XRN1, YBX2, YDJC, YIPF3, YJU2B, YPEL1, YTHDC2, YWHAQ, ZBTB18, ZBTB24, ZBTB38, ZBTB39, ZBTB4, ZBTB40, ZC3H10, ZC3H7B, ZCCHC8, ZFHX2, ZFP69, ZFP69B, ZFYVE28, ZHX3, ZMPSTE24, ZNF136, ZNF20, ZNF219, ZNF280A, ZNF280B, ZNF318, ZNF367, ZNF385A, ZNF433, ZNF436, ZNF439, ZNF44, ZNF440, ZNF441, ZNF442, ZNF443, ZNF490, ZNF491, ZNF519, ZNF563, ZNF564, ZNF589, ZNF625, ZNF652, ZNF664, ZNF684, ZNF69, ZNF700, ZNF709, ZNF710, ZNF713, ZNF740, ZNF763, ZNF774, ZNF791, ZNF799, ZNF823, ZNF844, ZNF878, ZPBP, ZSWIM4
Column: mmc12.xlsx-Sheet1-Unnamed_2

Paper: PMC11148644 (part 1 of 2)
